Source: Rummagene, which extracts columns of genes from supplementary tables. Genes are given as human symbols even where the study used another organism, and not in the table's order.

Genes (20): CD96 CILK1 DHCR7 EBP FGFR2 FLNA GDF5 GLI3 GPC3 HOXA13 INPP5E LMBR1 MBTPS2 MEGF8 PIK3R2 RAB23 SETBP1 TBX3 WNT7A ZNF141
Column: fped-03-00008.nxml--Gene
Caption: entries were identified in which 16 (44%) related to ciliopathies group (Table 1) and **2**  Non-ciliopathies (genes not related to cilia biogenesis, structure, and functions)FGFR2CD96RAB23MEGF8EBPGDF5ICKWNT7AGLI3HOXA13MBTPS2INPP5ETGFBR1/TGFBR2PIK3R2AKT 3FLNAZNF141LMBR1GPC3SETBP1DHCR7TBX3

Paper: PMC4324078
